Source: Rummagene, which extracts columns of genes from supplementary tables. Genes are given as human symbols even where the study used another organism, and not in the table's order.

Genes (6): FABP1, FABP2, FABP3, FABP4, FABP5, FABP7
Column: 1471-2407-11-302.nxml--Protein
Caption: Fritzsche et al. [9]. All protein extracts were run under reducing conditions in a 1**5**  Antibodies for Western Blot detectionL-FABPI-FABPH-FABPA-FABPE-FABPIL-FABPB-FABPβ-actinanti-rabbit IgG/HRP*anti-mouse IgG/HRP*

Paper: PMC3199863
